Paper: PMC12518348 (part 3 of 7)
Gene lists read by software from the paper's tables and supplementary files (Rummagene). Names were converted to human gene symbols, whatever the organism studied; row order is not kept.

Column: Table12.xlsx-LI_PL-Unnamed_0
Genes (2324): A4GALT, AADAC, ABAT, ABCA10, ABCA4, ABCA7, ABCB1, ABCB10, ABCB11, ABCB5, ABCC1, ABCC2, ABCC4, ABCC5, ABCG2, ABCG5, ABCG8, ABHD15, ABHD17C, ABHD5, ABHD6, ABHD8, ABLIM2, ABO, ABTB1, ACAA2, ACADS, ACHE, ACKR1, ACKR3, ACOT1, ACOT2, ACOX2, ACP3, ACSBG1, ACSL1, ACSL6, ACSM2A, ACSM2B, ACSM5, ACSS1, ACTA1, ACTA2, ACTG2, ACTN2, ACTR3C, ACVR1C, ACY1, ACY3, ACYP1, ADAM12, ADAM22, ADAM23, ADAMTS1, ADAMTS15, ADAMTS17, ADAMTS3, ADAMTS4, ADAMTS9, ADCY7, ADD2, ADGRA1, ADGRA3, ADGRE2, ADGRE5, ADGRG3, ADGRV1, ADH1C, ADH4, ADIPOR1, ADISSP, ADM, ADORA2A, ADRA2A, ADRA2B, ADSS1, AEBP1, AFF2, AFP, AGBL2, AGMAT, AGMO, AGO2, AGPAT4, AGTPBP1, AGXT2, AHNAK2, AHSP, AIFM3, AJUBA, AK7, AKAP1, AKAP12, AKAP19, AKAP3, AKR1B10, AKR1B15, AKR1C3, AKR1D1, AKR1E2, AKR7L, ALAD, ALAS1, ALAS2, ALDH1A1, ALDH1A3, ALDH1B1, ALDH2, ALDH3B1, ALDH4A1, ALDH8A1, ALOX12, AMACR, AMDHD2, AMIGO1, AMMECR1, AMPD3, ANGPTL2, ANGPTL4, ANK1, ANKLE1, ANKRD1, ANKRD13B, ANKRD18B, ANKRD27, ANKRD37, ANKRD9, ANKS6, ANKZF1, ANLN, ANO1, ANO5, ANOS1, ANP32B, ANP32E, ANXA10, ANXA8, ANXA9, AOX1, APBA1, APOBEC3A, APOBEC3B, APOBEC3C, APOC4, APOF, APOL3, APOL6, APOLD1, AQP1, AQP7, AR, AREG, ARG2, ARHGAP11A, ARHGAP11B, ARHGAP19, ARHGAP20, ARHGAP23, ARHGAP33, ARHGEF19, ARHGEF37, ARHGEF39, ARID3C, ARK2C, ARL4A, ARL5B, ARMC8, ARMH4, ARRDC2, ARRDC4, ARSA, ART4, ASAH2, ASAP1, ASB13, ASB4, ASF1B, ASH2L, ASNS, ASPA, ASPDH, ASPG, ASPM, ATAD3C, ATAD5, ATF3, ATG14, ATG4A, ATG4D, ATOH8, ATOSB, ATP1B2, ATP1B3, ATP23, ATP2A1, ATP2C2, ATP5MF-PTCD1, ATP6V0E2, ATP7A, ATP8B2, ATP8B3, AUNIP, AURKA, AURKB, B3GALNT1, B3GNT5, B4GALT3, BACH2, BAIAP2L2, BATF2, BBOF1, BBS12, BBS7, BCAT1, BCL11A, BCL2A1, BCL2L1, BCL2L11, BCL2L14, BCL2L15, BCL2L2-PABPN1, BDH1, BDKRB2, BEND7, BEX2, BIRC5, BLM, BLNK, BLVRA, BLVRB, BMF, BMP10, BMP2K, BMX, BNC2, BNIP3L, BOC, BOK, BORA, BPGM, BPIFB2, BRCA1, BRD8, BRINP2, BSG, BSN, BSPRY, BTG2, BTG3, BTK, BTRC, BUB1, BUB1B, C11orf21, C11orf96, C16orf86, C16orf95, C18orf54, C19orf12, C1QTNF1, C1R, C1RL, C1S, C1orf56, C2, C21orf58, C2CD4B, C2orf72, C3orf18, C5AR1, C5orf34, C7, C7orf25, C8G, C8orf82, C8orf88, C9, C9orf40, C9orf78, CA1, CA2, CA3, CA8, CA9, CABP4, CABYR, CACFD1, CACNA1H, CACYBP, CADM1, CALCA, CALCOCO1, CAMSAP3, CAPN5, CARD11, CARMIL2, CASTOR2, CBFA2T3, CBLB, CBR1, CCBE1, CCDC102B, CCDC14, CCDC15, CCDC169, CCDC183, CCDC198, CCDC28B, CCDC34, CCDC59, CCDC71L, CCDC80, CCDC85C, CCDC88B, CCL19, CCL2, CCL20, CCL21, CCL24, CCL3, CCL4, CCL4L2, CCN1, CCN2, CCN4, CCNA2, CCNB1, CCNB2, CCND2, CCND3, CCNDBP1, CCNE1, CCNE2, CCNF, CCNP, CCP110, CCR6, CCRL2, CCSER1, CD300E, CD36, CD37, CD44, CD55, CD69, CD72, CD79A, CD79B, CD80, CD83, CD93, CDC14B, CDC20, CDC25A, CDC25C, CDC27, CDC42EP2, CDC42EP3, CDC45, CDC6, CDC7, CDCA2, CDCA3, CDCA4, CDCA5, CDCA7, CDCA7L, CDCA8, CDH11, CDH16, CDHR1, CDHR2, CDK1, CDK6, CDKL1, CDKN1C, CDKN2C, CDKN2D, CDKN3, CDS1, CDT1, CEACAM20, CEBPA, CEMIP, CENPA, CENPE, CENPF, CENPH, CENPI, CENPK, CENPL, CENPM, CENPU, CENPW, CEP135, CEP152, CEP76, CERCAM, CES1, CES2, CETP, CFAP91, CFB, CFHR1, CFHR2, CFHR3, CFHR5, CGA, CGNL1, CGREF1, CH25H, CHAC1, CHAC2, CHAF1A, CHAF1B, CHDH, CHEK1, CHIT1, CHORDC1, CHRNA4, CHST1, CHST11, CHST2, CHSY1, CHTF18, CIMAP1B, CIP2A, CISD2, CISH, CIT, CITED2, CKAP2, CKAP2L, CKB, CKM, CKS2, CLDN11, CLDN19, CLDN23, CLDN3, CLDND1, CLEC12A, CLEC16A, CLEC1A, CLEC2B, CLEC4E, CLGN, CLIC2, CLIP4, CLK1, CLK3, CLMP, CLN3, CLSPN, CMAS, CMTM5, CNN1, CNN2, CNP, CNPPD1, CNRIP1, CNTNAP1, COCH, COL11A1, COL12A1, COL16A1, COL1A1, COL1A2, COL24A1, COL4A1, COL4A2, COL5A1, COL5A3, COL6A3, COL9A1, COL9A3, COX7A1, COXFA4L2, CPA3, CPE, CPEB3, CPEB4, CPLX1, CPN2, CPOX, CPT1B, CPT2, CPZ, CR1L, CRACD, CRACDL, CRB1, CREB3L1, CRIP3, CRISPLD2, CRLF3, CRMP1, CROT, CRYAB, CSDC2, CSF3, CSKMT, CSRNP1, CST7, CSTB, CTBP2, CTHRC1, CTNNAL1, CTSA, CTSE, CTSG, CTSL, CTSS, CTXND1, CUBN, CUEDC1, CUX2, CX3CR1, CXCL1, CXCL10, CXCL14, CXCL3, CXCL5, CXCL6, CXCL8, CXCR4, CYB5A, CYBRD1, CYP11A1, CYP17A1, CYP19A1, CYP1A1, CYP21A2, CYP27A1, CYP2A6, CYP2A7, CYP2B6, CYP2C18, CYP2C19, CYP2C8, CYP2C9, CYP2D6, CYP2D7, CYP2E1, CYP3A4, CYP3A43, CYP3A7, CYP3A7-CYP3A51P, CYP4F11, CYP4F12, CYP4F2, CYP4F22, CYP4F3, CYTIP, CYTL1, DAAM1, DACT2, DAGLA, DBF4, DCAF12, DCK, DCLRE1B, DDHD1, DDIT4, DDO, DDTL, DDX28, DDX3Y, DEDD2, DEK, DENND2C, DENND4A, DENND6B, DEPDC1, DEPDC1B, DEPDC4, DES, DGAT2, DGKA, DGKI, DHCR24, DHRS13, DHRS4, DHRS4L2, DHX58, DIAPH3, DIO1, DIO3, DIPK2A, DLEC1, DLGAP5, DMBT1, DMC1, DMTN, DNA2, DNAH12, DNAH5, DNAH6, DNAJA4, DNAJB1, DNAJB4, DNAJB5, DNAJC22, DNAJC6, DNAJC9, DNM1, DNM3, DNMT1, DOC2B, DPCD, DPF3, DPM2, DPT, DPY19L2, DPYS, DPYSL3, DSCAML1, DSCC1, DSTYK, DTL, DTX1, DTX3L, DUOX2, DUOXA2, DUS2, DUSP1, DUSP2, DYNC1I1, DYNC2H1, DYRK3, E2F1, E2F2, E2F4, E2F7, E2F8, EBF1, ECHDC3, EDIL3, EDN1, EDNRB, EFCAB12, EFEMP1, EFHB, EFNA2, EFNA5, EGFL8, EGLN3, EGR1, EGR2, EGR3, EHBP1L1, EHD2, EHHADH, EID2B, EIF1AY, EIF2AK1, EIF2AK2, EIF5A2, ELFN2, ELL2, EME1, EML6, EMP1, EMP3, ENDOD1, ENO2, ENPP5, ENPP7, ENTPD2, ENTPD5, ENTPD8, EPB41, EPB41L1, EPB42, EPHA1, EPHA7, EPHX1, EPO, EPOR, EPS8L2, EPSTI1, EPX, ERCC6L, EREG, ERFE, ERMAP, ERP27, ESCO2, ESPL1, ESRP2, ETFDH, ETNPPL, ETV1, ETV7, EVA1C, EXO1, EXOC3L4, EZH1, EZH2, F13B, F3, F8A3, FABP1, FADS2, FADS6, FAH, FAHD2A, FAM107A, FAM110A, FAM111B, FAM117A, FAM131A, FAM131C, FAM13A, FAM151A, FAM178B, FAM184A, FAM20A, FAM234B, FAM43A, FAM47E, FAM53B, FAM89B, FANCB, FANCD2, FANCG, FANCI, FAP, FAR1, FBLN2, FBN1, FBN2, FBXO10, FBXO2, FBXO30, FBXO34, FBXO44, FBXO5, FBXO6, FBXO7, FCGR1A, FCGR2A, FCGR2B, FCRL1, FCRL2, FCRLA, FECH, FEN1, FERMT3, FETUB, FFAR2, FGF14, FGF23, FGF7, FGFR1, FGFR1OP2, FGFRL1, FGL1, FHDC1, FHL2, FHOD1, FICD, FJX1, FKBP10, FKBP4, FKBP8, FLACC1, FLNA, FLNC, FLT1, FMOD, FNDC1, FOS, FOSB, FOSL1, FOSL2, FOXC1, FOXJ2, FOXM1, FOXO3, FOXO4, FOXRED2, FPR2, FPR3, FRAT1, FSTL1, FSTL3, FUCA1, FUNDC2, FUT1, FUT6, FYCO1, G0S2, GAA, GAB1, GAB3, GABARAPL2, GABRP, GADD45A, GADD45B, GALM, GALNT10, GALNT4, GALNT5, GALNT6, GAPVD1, GAS1, GASK1A, GATA1, GATA5, GATM, GBA3, GBGT1, GBP3, GBP4, GBP5, GBP7, GCGR, GCNA, GCNT4, GDA, GDF15, GDF6, GDPD5, GEM, GFI1B, GFPT2, GFRA2, GFUS, GGT1, GINS2, GINS4, GIPR, GJA1, GLDN, GLI1, GLIPR2, GLRX5, GLT1D1, GLTPD2, GLYAT, GLYATL1, GLYCTK, GMPR, GNA15, GNAL, GOLGA6A, GOLGA6L4, GOLGA8K, GP1BA, GP5, GPAM, GPAT2, GPAT3, GPC4, GPCPD1, GPD1, GPER1, GPM6B, GPNMB, GPR132, GPR146, GPR176, GPR183, GPR37, GPR4, GPR84, GPR88, GPRC5A, GPRIN1, GPSM1, GPSM2, GPT, GPX2, GPX8, GRAP2, GRB14, GREM1, GREM2, GRIA3, GRK6, GRM8, GSPT1, GSTA1, GSTA2, GSTM1, GSTM3, GSTM5, GSTZ1, GTPBP1, GTPBP2, GTSE1, GUCY2D, GUK1, GXYLT2, GYPA, GYPB, GYPC, GYPE, H1-0, H1-10, H1-2, H1-3, H1-4, H1-5, H2AC11, H2AC12, H2AC13, H2AC14, H2AC15, H2AC16, H2AC17, H2AC20, H2AC21, H2AC25, H2AC4, H2AC6, H2AC7, H2AC8, H2AX, H2BC10, H2BC11, H2BC12, H2BC12L, H2BC13, H2BC14, H2BC15, H2BC17, H2BC18, H2BC21, H2BC26, H2BC3, H2BC4, H2BC5, H2BC6, H2BC7, H2BC8, H2BC9, H3-3B, H3-7, H3C1, H3C10, H3C11, H3C12, H3C13, H3C14, H3C15, H3C4, H3C6, H3C7, H3C8, H4C1, H4C11, H4C13, H4C14, H4C15, H4C2, H4C3, H4C4, H4C5, H4C6, H4C8, H4C9, HAAO, HAGHL, HAMP, HAO1, HAO2, HAPLN3, HAS2, HASPIN, HAUS2, HAVCR1, HBA1, HBA2, HBB, HBD, HBE1, HBEGF, HBG1, HBG2, HBM, HBQ1, HBZ, HCAR2, HCAR3, HDC, HDGFL3, HDHD3, HEATR4, HECTD4, HECW1, HEMGN, HEPACAM2, HERC1, HES6, HEXD, HIBADH, HID1, HIF1A, HIF3A, HIPK1, HJURP, HJV, HK1, HK2, HKDC1, HLA-A, HLA-B, HLA-DPB1, HLA-DQA2, HLA-DQB1, HLA-F, HMBS, HMGA1, HMGA2, HMGB2, HMGB3, HMGCL, HMGCS2, HMMR, HNF4A, HOXB2, HP, HPDL, HPR, HPRT1, HR, HRC, HRK, HROB, HS3ST1, HS6ST1, HS6ST2, HSD11B1, HSD11B2, HSD17B14, HSP90AA1, HSPA13, HSPA1A, HSPA1B, HSPA2, HSPA5, HSPA6, HSPB7, HSPH1, HTATIP2, HTRA1, HTRA3, IBA57, ICAM4, ICAM5, IDH1, IER3, IER5, IFI30, IFI44, IFI6, IFIH1, IFIT1B, IFIT2, IFT52, IFT56, IGF1R, IGFBP6, IGFLR1, IGLL1, IGLL5, IGLON5, IGSF10, IGSF3, IHH, IKZF1, IKZF2, IL10, IL12RB2, IL17RB, IL1B, IL1RAP, IL22RA1, IL2RA, IL2RB, IL33R, IL40, IL6, IL7R, ILDR1, INCENP, INHBB, INHBC, INKA2, INTS6L, IQSEC2, IQSEC3, IRF4, IRF6, IRF7, ISG15, ITGA2, ITGA2B, ITGA4, ITGAD, ITGAX, ITIH4, ITLN1, ITM2A, ITPRIP, ITPRIPL1, ITPRIPL2, JADE3, JAM3, JARID2, JMJD6, JUN, JUNB, JUND, KAT2B, KATNAL1, KBTBD8, KCND3, KCNE5, KCNH2, KCNH7, KCNJ10, KCNJ12, KCNJ3, KCNN4, KCNQ4, KCTD17, KCTD19, KCTD9, KDM5D, KDM7A, KEL, KIAA0040, KIAA1586, KIAA1671, KIF11, KIF14, KIF15, KIF18A, KIF18B, KIF20A, KIF20B, KIF22, KIF23, KIF24, KIF26A, KIF2C, KIF4A, KIF5C, KIF7, KIFC1, KIT, KL, KLC3, KLF1, KLF10, KLF13, KLF2, KLF3, KLHL13, KLHL22, KMT2E, KMT5A, KMT5C, KNDC1, KNG1, KNSTRN, KNTC1, KREMEN1, KRT1, KRT13, L3HYPDH, L3MBTL3, LAG3, LAMB3, LAMC2, LANCL3, LAP3, LAYN, LBH, LCAT, LDB1, LDLRAD3, LEF1, LFNG, LGALS1, LGALS2, LGALS3BP, LGI2, LGI4, LGR5, LIAT1, LIF, LIG1, LILRA4, LILRA5, LIME1, LIMK2, LIMS2, LIN28B, LMCD1, LMNB2, LMO2, LMOD1, LNP1, LNPK, LOX, LOXL2, LPAR1, LPL, LRAT, LRATD1, LRIG1, LRP1, LRP2, LRP3, LRP8, LRR1, LRRC19, LRRC20, LRRC3, LRRC31, LRRC32, LRRC61, LRRC70, LRRC75A, LRRC75B, LRRCC1, LRRN2, LTBP1, LUM, LXN, LY6G6F, LY9, LYL1, LZTFL1, MAB21L4, MACIR, MAD2L1, MAFF, MAFG, MALL, MAMLD1, MAN2A2, MAP1B, MAP1LC3B, MAP2K3, MAP4K5, MAPK4, MARCHF1, MARCHF3, MARCHF8, MARCO, MARK3, MARVELD3, MAT1A, MBOAT2, MCAM, MCHR1, MCM10, MCM2, MCM4, MCM5, MCM6, MCM7, MCRIP2, MCTP2, MCUB, MDGA1, MDK, ME1, MED12L, MED25, MED30, MEDAG, MEI4, MELK, MELTF, MEOX2, MEP1A, METRNL, METTL4, MFSD2B, MGAM2, MGAT3, MGAT4B, MGLL, MGP, MGST1, MICAL2, MICAL3, MICALL2, MID2, MIGA2, MIMS2, MINPP1, MIS18BP1, MISP3, MKI67, MKNK2, MKRN1, MLLT11, MLLT3, MLXIP, MLXIPL, MMAB, MME, MMP19, MMP9, MMRN1, MMS22L, MMUT, MND1, MOB1B, MOBP, MOK, MORC3, MOSPD1, MPO, MPP1, MPP7, MRC2, MROH2B, MROH7, MS4A1, MSH2, MSI1, MSLN, MTARC1, MTBP, MTHFD1L, MTHFD2, MTSS2, MTURN, MUC1, MUC16, MUC20, MUC3A, MUC5B, MUSTN1, MVK, MXD1, MXD3, MXI1, MYADM, MYB, MYBL2, MYBPC1, MYC, MYH11, MYH14, MYH4, MYH8, MYL3, MYL4, MYL5, MYL7, MYL9, MYLIP, MYO16, MYO18B, MYO1G, MYO7B, MYOF, MYT1, MZB1, MZT1, N4BP3, NANOS1, NARF, NATD1, NBPF11, NCAM2, NCAPD2, NCAPD3, NCAPG, NCAPG2, NCAPH, NCEH1, NCOA4, NCS1, NDC80, NDE1, NDEL1, NDST3, NEB, NEBL, NECAB2, NECAB3, NEDD1, NEDD9, NEIL2, NEIL3, NEK2, NEURL1, NEURL2, NEURL3, NFASC, NFE2, NFIX, NHERF2, NHLRC4, NHSL1, NKD2, NKX3-1, NLN, NLRP3, NME1-NME2, NOD2, NOL3, NPC1L1, NPHP1, NPIPB9, NPPA, NPRL3, NPTX2, NQO1, NR1D1, NR2F6, NR4A1, NR4A2, NR4A3, NRCAM, NRGN, NRIP3, NRK, NSD2, NSUN3, NT5DC2, NT5E, NT5M, NTNG2, NTRK3, NUDT1, NUDT14, NUDT4, NUDT4B, NUDT7, NUF2, NUP58, NUP62CL, NUSAP1, OAS1, OAS2, OAS3, OASL, OAT, OCIAD2, ODAD4, ODC1, OGA, OGDHL, OGN, OIP5, OLAH, OLFM4, OLR1, ONECUT2, OPLAH, OR2W3, OR4K17, ORC1, ORM1, ORM2, OSBP2, OSBPL3, OSBPL5, OSGIN1, OSM, OTC, OTUB2, OTUD7A, OXCT1, OXER1, P2RX3, P2RX5, P2RY1, P2RY13, P2RY8, P3H3, P4HA1, PABIR2, PALM3, PANX2, PAOX, PAPPA, PAPPA2, PAQR4, PARM1, PARP10, PARP12, PARP9, PARPBP, PARVB, PATJ, PATL2, PAX5, PCDH1, PCDH11X, PCDH17, PCDHGA2, PCDHGA7, PCED1B, PCGF5, PCK2, PCLAF, PCLO, PCNA, PCYT1B, PDCD10, PDE3A, PDE4B, PDE8B, PDGFA, PDGFB, PDGFRA, PDK1, PDK4, PDLIM2, PDLIM3, PDLIM7, PDPN, PDZK1IP1, PDZRN3, PEPD, PER1, PEX11G, PEX6, PF4, PFKFB3, PFKFB4, PFKP, PGA4, PGC, PGCKA1, PGK1, PGLYRP2, PGM2L1, PHETA1, PHF19, PHGDH, PHKA1, PHLDA1, PHLDA2, PHLDA3, PHOSPHO1, PI15, PIF1, PIGA, PIGQ, PIGR, PIK3AP1, PIM1, PIM2, PIP4K2A, PIP5K1B, PIPOX, PIR, PITHD1, PKDCC, PKIA, PKIB, PKMYT1, PLA1A, PLA2G15, PLA2G4B, PLA2G7, PLAAT4, PLAU, PLAUR, PLCL2, PLCXD1, PLD4, PLEK2, PLEKHF1, PLEKHG6, PLGLB2, PLIN1, PLIN2, PLIN4, PLK1, PLK4, PLOD2, PLP2, PLPPR3, PLXNA4, PLXNB2, PMAIP1, PMP22, PNMA3, PNMA6A, PNMT, PNP, PNPLA3, PNPLA7, PNRC1, PNRC2, POC1B, POC1B-GALNT4, PODN, POLA1, POLD1, POLE2, POLQ, POLR3G, PON1, POU2AF1, POU6F1, PPARGC1B, PPBP, PPDPF, PPEF2, PPFIBP2, PPM1H, PPME1, PPOX, PPP1R15A, PPP1R1A, PPP1R3B, PPP1R3F, PPP2R5B, PPT2, PRC1, PRDM1, PRDM6, PRDX2, PRG2, PRG3, PRIM1, PRKAR2B, PRKCQ, PRODH, PRODH2, PRR11, PRRG2, PRRT1B, PRSS23, PRSS3, PRSS57, PSIP1, PSMB8, PSMB9, PSMC3IP, PSME4, PSPH, PTGDR2, PTGER3, PTGIS, PTGR1, PTGR2, PTGS2, PTK2B, PTMA, PTPN3, PTPN7, PTPRCAP, PTTG1, PTX3, PWWP2B, PXMP4, PYCR1, PYGO1, QRICH2, QSOX1, R3HDM4, RAB15, RAB17, RAB2B, RAB3A, RAB3C, RAB3IL1, RAB40B, RAB6B, RABL6, RACGAP1, RAD23A, RAD51, RAD51AP1, RAD54B, RAD54L, RAG1, RALGDS, RAMP3, RANBP3L, RAPGEF2, RAPGEF4, RAPH1, RASA4B, RASD1, RASGRF1, RAVER1, RBL1, RBM38, RBP2, RBPMS2, RBX1, RCL1, RDH16, RDH5, RECQL4, REEP6, RELL1, RELT, RESF1, RETSAT, REXO2, RFC3, RFESD, RFX2, RGCC, RGN, RGS1, RGS10, RGS16, RGS2, RGS4, RGS6, RGS9, RHAG, RHBDD1, RHCE, RHD, RHNO1, RHOB, RHOBTB2, RHOH, RIMS3, RIOK3, RIPOR3, RMI2, RNASE10, RND1, RNF10, RNF122, RNF123, RNF144A, RNF182, RNF19A, RNF207, RNF213, RNF24, RNPEP, ROBO2, ROR1, ROR2, RPIA, RPL17-C18orf32, RPL21, RPL22L1, RPL36A, RPLP2, RPS3, RPS6, RPS6KA2, RPS6KL1, RRAD, RRM1, RRM2, RSAD2, RSRC2, RSRP1, RTP3, RUBCNL, RUMY1, RUMY2, RUMY3, RUMY4, RUNDC3A, RUNX2, RUNX3, RYR3, S100A13, S100A14, S100A4, S100A6, S100B, SAA1, SAA2, SAA4, SACK1A, SACK1D, SACK1G, SALL1, SAMD1, SAMD9L, SAMSN1, SAPCD2, SATB2, SAV1, SAXO6, SCAMP5, SCARA3, SCHIP1, SCLY, SCML4, SCN7A, SCRN2, SDC3, SDCBP2, SDE2, SDK1, SDK2, SDS, SEC14L1, SEC14L4, SEC14L5, SEC16B, SELE, SELENBP1, SELENOK, SELENOM, SEMA3A, SEMA3G, SEMA7A, SEPHS2, SERF1A, SERINC5, SERPINA6, SERPINB2, SERPINC1, SERPINE1, SERPINH1, SERTAD2, SESN3, SFMBT2, SGO1, SGO2, SH3BGR, SH3TC2, SHBG, SHCBP1, SHF, SHFL, SHH, SHISA2, SHISA7, SHLD1, SIAH2, SIGLEC1, SIGLEC10, SIGLEC11, SIGLEC12, SIGLEC15, SIGLEC16, SIGLEC8, SIPA1L2, SKA1, SKA3, SKAP1, SKIDA1, SLA, SLA2, SLAMF7, SLC10A3, SLC10A5, SLC11A1, SLC11A2, SLC12A8, SLC14A1, SLC15A2, SLC15A3, SLC16A1, SLC16A12, SLC16A13, SLC16A2, SLC16A3, SLC16A6, SLC17A3, SLC17A4, SLC18A2, SLC19A3, SLC1A5, SLC1A7, SLC22A1, SLC22A16, SLC22A4, SLC22A7, SLC24A3, SLC25A10, SLC25A13, SLC25A18, SLC25A21, SLC25A36, SLC25A37, SLC25A39, SLC25A42, SLC26A1, SLC26A11, SLC27A2, SLC27A5, SLC28A1, SLC29A1, SLC29A3, SLC2A1, SLC2A14, SLC2A3, SLC2A4, SLC2A4RG, SLC33A2, SLC34A2, SLC35D1, SLC35F2, SLC35G1, SLC36A1, SLC37A2, SLC38A5, SLC38A8, SLC3A1, SLC41A1, SLC41A2, SLC43A2, SLC46A1, SLC46A3, SLC47A1, SLC49A3, SLC4A1, SLC51B, SLC5A11, SLC60A1, SLC67A1, SLC6A16, SLC6A19, SLC6A8, SLC6A9, SLC7A1, SLC7A5, SLCO1B1, SLCO1B3-SLCO1B7, SLCO2A1, SLCO3A1, SLCO4A1, SLFN11, SLFN13, SLFN14, SMC2, SMC4, SMIM1, SMIM11, SMIM24, SMIM3, SMIM5, SMO, SMOC2, SMOX, SMPD1, SMPD3, SMTN, SNAI1, SNCA, SNED1, SNTA1, SOCS1, SOCS3, SOD3, SOWAHB, SOX6, SOX7, SP4, SPA17, SPAG4, SPARCL1, SPATA20, SPATA21, SPATA25, SPATC1L, SPC24, SPECC1, SPHK1, SPIB, SPIN4, SPINK1, SPN, SPOCK2, SPON1, SPP1, SPR, SPRY1, SPSB2, SPSB4, SPTA1, SPTB, SPTBN4, SPTBN5, SPTLC3, SPTSSB, SPX, SQSTM1, SREBF1, SRGAP2, SRGAP2B, SRGAP2C, SRGN, SRPX, ST18, ST6GAL2, ST6GALNAC1, ST6GALNAC4, ST8SIA1, ST8SIA5, ST8SIA6, STAC, STAG2, STAM, STAP2, STARD10, STAT2, STC1, STC2, STEAP3, STEAP4, STIL, STIP1, STK11, STK17A, STK17B, STK32C, STMN3, STMP1, STON1, STRADB, STRIP2, STX2, SUCNR1, SUCO, SULT1A1, SULT1A2, SULT1C2, SULT2A1, SVEP1, SWT1, SYCP2, SYN1, SYNE3, SYNE4, SYNGR1, SYNJ2BP-COX16, SYPL2, SYT17, SYTL3, SYTL5, TACC3, TAF4B, TAFA2, TAFA4, TAGAP, TAGLN, TAL1, TANGO2, TAP1, TAP2, TBC1D22B, TBPL1, TBX15, TCEA2, TCEANC, TCF19, TCF3, TCIM, TCL1A, TCP11L2, TDO2, TDRD10, TDRD15, TDRD7, TEC, TEDC2, TENM4, TENT5C, TERF2IP, TESC, TESPA1, TET3, TFDP1, TFDP2, TFPI2, TFRC, TGFA, TGFB1I1, TGFB2, TGFB3, THBD, THBS1, THBS2, THRSP, THSD4, THY1, TICRR, TIGAR, TIMP1, TIPE3, TK1, TKFC, TLE6, TLN2, TM6SF2, TMA7B, TMC6, TMCC2, TMCO4, TMEM125, TMEM131L, TMEM14B, TMEM158, TMEM163, TMEM169, TMEM177, TMEM200A, TMEM213, TMEM229B, TMEM266, TMEM268, TMEM38A, TMEM45B, TMEM54, TMEM63C, TMEM74, TMEM86A, TMEM92, TMOD1, TMPO, TMPRSS2, TMPRSS4, TNC, TNFAIP3, TNFAIP8, TNFRSF11A, TNFRSF11B, TNFRSF12A, TNFRSF13C, TNFRSF19, TNFRSF9, TNFSF13, TNFSF14, TNNI2, TNNI3, TNNT3, TNS1, TOP1, TOP2A, TOX, TOX3, TPGS2, TPM2, TPRN, TPSB2, TPX2, TRAIP, TRAK2, TRANK1, TREM1, TREML2, TRIB2, TRIB3, TRIM10, TRIM14, TRIM26, TRIM31, TRIM58, TRIM59, TRIM69, TRIM9, TRIP13, TRO, TROAP, TRPC5, TRPM2, TRPM8, TRPV2, TRPV4, TRPV6, TSC22D3, TSC22D4, TSKU, TSPAN13, TSPAN32, TSPAN5, TSPAN8, TSPO2, TSPYL2, TST, TTC21A, TTC39A, TTC9, TTF1, TTF2, TTK, TTPA, TUBA1B, TUBA3D, TUBB1, TUBB2B, TUBB3, TUBB6, TUBG1, TXK, TXNIP, TYMS, TYSND1, TYW1B, TZMP1, UBA7, UBAC1, UBALD2, UBD, UBE2B, UBE2C, UBE2H, UBE2L6, UBE2O, UBE2S, UBE2T, UBXN10, UCP2, UGDH, UGP2, UGT1A1, UGT1A4, UGT1A6, UGT1A9, UGT2B15, UGT2B4, UGT2B7, UGT3A1, UHRF1, UIMC1, UPK3A, UROC1, UROD, UROS, USP15, USP18, USP20, USP40, USP43, USP7, UTY, VAT1L, VBP1, VCAN, VCF1, VDR, VEGFC, VEGFD, VEPH1, VGLL3, VIPR1, VLDLR, VPS13B, VPS37D, VRK1, VSIG10L, VSNL1, VTCN1, WASF2, WBP2, WDHD1, WDR26, WDR54, WDR76, WEE1, WFDC2, WIPF3, WIPI1, WNK1, WNK4, WNT11, WRN, WSCD1, WT1, WWC3, XIRP2, XK, XPNPEP2, XPO7, XRCC3, XYLB, XYLT1, YBX1, YBX3, YOD1, YPEL1, YPEL3, YPEL4, ZBTB7C, ZC3H12B, ZC4H2, ZCCHC14, ZDHHC17, ZDHHC2, ZFAND2A, ZFHX2, ZFP36, ZFYVE28, ZGPAT, ZGRF1, ZIK1, ZMYND15, ZMYND8, ZNF100, ZNF213, ZNF219, ZNF23, ZNF273, ZNF331, ZNF385B, ZNF451, ZNF469, ZNF492, ZNF530, ZNF648, ZNF66, ZNF678, ZNF681, ZNF730, ZNF83, ZNF837, ZNF850, ZNF879, ZNF888, ZNRD2, ZP3, ZWINT

Column: Table12.xlsx-LI_Catech-Unnamed_0
Genes (1629): A1BG, ABCA3, ABCA4, ABCB4, ABHD4, ABLIM2, ACADSB, ACBD4, ACER3, ACHE, ACKR5, ACO1, ACOT12, ACRBP, ACSL5, ACSM2A, ACSM2B, ACSM5, ACSS1, ACTA1, ACTC1, ACTRT3, ACVR1C, ACY3, ADAM12, ADAM23, ADAM9, ADAMTS17, ADAMTS9, ADARB1, ADCY1, ADD2, ADGRA1, ADGRE1, ADGRE2, ADGRG3, ADGRL4, ADGRV1, ADH1A, ADH1B, ADH4, ADH6, ADHFE1, ADIPOR1, ADISSP, ADM, ADORA3, ADRA2A, AFF3, AFM, AGMO, AGRN, AGTPBP1, AHNAK2, AHSG, AHSP, AKAP6, AKR1B10, AKR1C2, AKR1C4, AKR1D1, AKR7A3, AKR7L, ALAD, ALDH1A3, ALDH1B1, ALDH1L2, ALDH2, ALDOA, ALOX12, ALOX15B, ALOX5, ALOX5AP, ALPL, ALS2CL, ANGPT2, ANGPTL2, ANGPTL4, ANKRD22, ANKRD37, ANO1, ANO4, ANXA10, ANXA3, ANXA8, AOC3, APLNR, APOA4, APOA5, APOBEC3B, APOH, APOL1, APOL3, APOL6, APOM, AQP9, AR, AREG, ARFGEF3, ARG2, ARHGAP11B, ARHGAP23, ARHGAP33, ARHGAP6, ARHGEF19, ARID3C, ARL4D, ARRDC2, ARSD, ASAH2, ASNS, ASPA, ASPDH, ASS1, ATAD3C, ATG2A, ATOH8, ATP10A, ATP2B4, ATP2C2, ATP6V1E2, AUTS2, AVPR1A, AZU1, B3GNT3, B4GALNT4, B9D2, BATF2, BCAT1, BCHE, BCL11A, BCL2A1, BCL2L14, BDH1, BDKRB2, BEST1, BEX1, BHMT, BICDL1, BIRC3, BMP2, BMP6, BNC1, BNIP3L, BNIPL, BPI, BPIFB2, BST2, BTN3A1, BTN3A2, BTN3A3, BTNL9, C11orf21, C11orf96, C19orf38, C1QTNF1, C1orf116, C1orf162, C1orf210, C1orf54, C4BPA, C5AR1, C8A, CA9, CABP4, CACNA1C, CACNB2, CALCA, CALHM2, CALHM6, CALML4, CAMK4, CAMP, CARD11, CARD14, CARD16, CARMIL1, CARMIL2, CASP1, CASS4, CASTOR2, CAVIN3, CBLC, CCDC144A, CCDC146, CCDC183, CCDC38, CCDC71L, CCDC80, CCL16, CCL19, CCL2, CCL20, CCL21, CCL23, CCL24, CCN4, CCNE1, CCNF, CCR4, CD101, CD163, CD163L1, CD177, CD1D, CD200R1, CD22, CD247, CD300E, CD36, CD44, CD52, CD53, CD5L, CD7, CD74, CD79A, CD79B, CD80, CD83, CD93, CD96, CDC42EP3, CDC50B, CDH16, CDH23, CDHR1, CDHR2, CDHR3, CDHR5, CDKN1C, CDS1, CDYL2, CEACAM20, CEACAM4, CEACAM6, CEACAM8, CEBPA, CEBPE, CELF5, CELSR1, CENPF, CENPH, CERS4, CES1, CES2, CES3, CETP, CFAP44, CFAP46, CFHR1, CFHR2, CFHR3, CFHR4, CFHR5, CFP, CGA, CH25H, CHAC1, CHI3L1, CHN2, CHRDL2, CHRM3, CHRNA4, CHRNE, CHST1, CHST15, CHST4, CIART, CIB2, CIDEC, CIITA, CIMAP1B, CIT, CITED2, CKB, CKM, CLCF1, CLDN10, CLDN11, CLDN16, CLDN3, CLDN7, CLEC10A, CLEC3B, CLEC4D, CLEC4E, CLEC5A, CLIC2, CLIP2, CLMP, CLU, CLYBL, CMBL, CMPK2, CMTM4, CMTM5, CMYA5, CNTFR, CNTN1, CNTNAP2, COL11A1, COL17A1, COL23A1, COL24A1, COL26A1, COL4A1, COL4A2, COL5A1, COL5A3, COL6A1, COL7A1, COL9A1, COLQ, CORO1A, COX6A2, COX7A1, COXFA4L2, CPAMD8, CPD, CPE, CPED1, CPS1, CPT1A, CPVL, CRACDL, CREB3L1, CREB3L3, CRHBP, CRIP3, CRISP3, CRP, CSDC2, CSF3, CSGALNACT1, CSGALNACT2, CST7, CSTA, CSTB, CTHRC1, CTNNA3, CTNND2, CTSE, CTSL, CTSS, CTSV, CTXND1, CUX2, CX3CL1, CXCL1, CXCL10, CXCL14, CXCL3, CXCL5, CXCL6, CXCL8, CXCL9, CYBA, CYBC1, CYFIP2, CYGB, CYP11A1, CYP19A1, CYP1A1, CYP1B1, CYP27A1, CYP2A6, CYP2A7, CYP2B6, CYP2C19, CYP2C8, CYP2C9, CYP2D6, CYP3A7-CYP3A51P, CYP4A22, CYP4F11, CYP4F12, CYP4F2, CYP4F22, CYTL1, DAAM2, DAO, DBH, DBP, DDIT4, DDO, DDR2, DDX3Y, DDX60, DDX60L, DEFA1, DEFA4, DEPP1, DGAT2, DGKB, DGKI, DHFR, DHODH, DHRS1, DHRS2, DHRS9, DHX58, DIO1, DIO3, DIPK2A, DLGAP1, DLGAP5, DMBT1, DMGDH, DNAH12, DNAH5, DNAJB11, DNAJB9, DNAJC3, DNASE1L3, DNM1, DOC2B, DPF3, DPP10, DPP4, DPT, DRC3, DSCAML1, DUOX2, DUOXA2, DUSP2, DYDC2, E2F8, EBF1, EBI3, ECM1, EDIL3, EDN1, EFEMP1, EFHD1, EFNA1, EFNA3, EGFL6, EGLN3, EGR1, EHD2, EHF, EIF1AY, EIF2AK2, EIF3CL, ELANE, ELFN1, ELFN2, ELN, ELOVL2, ELOVL4, ELOVL7, EMB, EME1, EMILIN2, EMP1, ENC1, ENHO, ENO1, ENO3, ENPP7, ENTPD5, EPB41L3, EPHA3, EPHA7, EPHX1, EPHX2, EPO, EPOP, EPPK1, EPSTI1, ERAP2, ERBB2, ERO1A, ERP27, ESM1, ESPL1, ESPN, ETFBKMT, ETV7, F12, F13A1, F2RL3, F3, F5, F7, FAAH, FABP3, FADS1, FAM107A, FAM131C, FAM13A, FAM151A, FAM167A, FAM167B, FAM180A, FAM184A, FAM3B, FAM43A, FAM89B, FAR2, FAT1, FAXDC2, FBLN7, FBXO2, FBXO25, FBXO30, FBXO32, FCGBP, FCGR2A, FCRL1, FER1L6, FETUB, FEZ1, FGB, FGF23, FGF7, FGG, FGL2, FGR, FHL3, FHOD3, FIBIN, FICD, FKBP5, FLNC, FLT1, FLT3, FMC1-LUC7L2, FMN1, FMO3, FMO4, FMO5, FMOD, FNDC4, FNDC5, FOLR2, FOSB, FOSL1, FOXP3, FPR1, FPR2, FPR3, FRAT1, FSBP, FTCD, FUOM, FUT6, FYB2, G0S2, G6PC1, GABARAPL2, GABRB3, GADD45G, GAL3ST1, GALK1, GALNT15, GALNT2, GALNT6, GAMT, GAREM1, GARNL3, GAS6, GATA2, GATM, GBA3, GBP1, GBP3, GBP4, GBP5, GBP7, GCA, GCFC2, GCGR, GCNT4, GCSAML, GDA, GDF15, GDF6, GFI1, GFRA1, GFRA3, GGTA1, GIPR, GJB2, GLB1L2, GLDN, GLI1, GLUD1, GLUD2, GLYATL1, GMNC, GMPR, GNA15, GNAZ, GNG4, GNG7, GOLGA6A, GP1BA, GP1BB, GP5, GP6, GP9, GPAT2, GPC3, GPC4, GPIHBP1, GPR141, GPR157, GPR176, GPR34, GPR35, GPR4, GPR84, GPR88, GPT2, GPX3, GRAP2, GREB1, GREM1, GREM2, GRIA3, GRIK5, GRIN2D, GRM7, GRM8, GSKIP, GSTA1, GSTA2, GSTM1, GSTM2, GSTM3, GSTO2, GSTT2B, GULP1, GYPB, GYPE, H1-3, H1-5, H2AC11, H2AC12, H2AC13, H2AC14, H2AC15, H2AC16, H2AC17, H2AC21, H2AC4, H2AC7, H2AC8, H2BC10, H2BC11, H2BC12, H2BC12L, H2BC13, H2BC14, H2BC15, H2BC17, H2BC18, H2BC26, H2BC3, H2BC5, H2BC6, H2BC7, H2BC8, H2BC9, H3C1, H3C10, H3C11, H3C12, H3C13, H3C14, H3C15, H3C4, H3C6, H3C7, H3C8, H4C1, H4C11, H4C13, H4C14, H4C4, H4C5, H4C6, H4C8, H4C9, HAAO, HACD1, HAGHL, HAL, HAO1, HAO2, HAS2, HAVCR1, HBB, HBD, HBG1, HBQ1, HBZ, HCAR3, HCN3, HDAC9, HECW1, HECW2, HELZ2, HEMGN, HERC5, HERC6, HES4, HES6, HEY2, HGFAC, HIC1, HID1, HILPDA, HK2, HLA-A, HLA-B, HLA-DMA, HLA-DMB, HLA-DOA, HLA-DPA1, HLA-DPB1, HLA-DQA1, HLA-DQA2, HLA-DQB1, HLA-DQB2, HLA-DRA, HLA-DRB1, HLA-DRB5, HLA-F, HLF, HMGCS2, HMOX1, HP, HPDL, HPGD, HPGDS, HPR, HPSE, HR, HRG, HRH1, HRH2, HS6ST1, HSD11B1, HSD11B2, HSD17B13, HSD17B14, HSD17B6, HSD17B8, HSF4, HSH2D, HSPA12B, HSPA13, HSPA1B, HSPA4L, HSPB1, HSPB7, HSPB8, HTR4, HTRA3, HYOU1, HYPK, ICAM5, ID1, IDUA, IER3, IFI27, IFI35, IFI44, IFI44L, IFI6, IFIH1, IFIT1, IFIT2, IFIT3, IGF2, IGFALS, IGFBP1, IGFBP5, IGLL1, IGLL5, IGLON5, IHH, IKZF3, IL10RA, IL18RAP, IL1B, IL1R2, IL21R, IL22RA1, IL2RA, IL2RB, IL32, IL33R, IL4I1, IL5RA, IL6, IL7, IL7R, INKA2, INMT, INSR, INSYN1, IQCH, IQSEC2, IQSEC3, IRAK3, IRF6, IRF7, IRF9, IRGQ, IRS2, ISG15, ITGA2, ITGA2B, ITGA4, ITGA8, ITGAD, ITGAM, ITGAV, ITGB3, ITIH1, ITIH2, ITK, ITLN1, ITPRIPL1, IYD, JAK3, JUN, KANK4, KATNAL2, KCNAB1, KCNAB2, KCNC3, KCND3, KCNE1, KCNJ10, KCNJ16, KCNJ3, KCNJ5, KCNK3, KCNN4, KDM5D, KEL, KHK, KIF12, KIF18B, KIF26B, KIF5C, KIF6, KLF2, KLF5, KLHDC7A, KLHL2, KLHL29, KLKB1, KLRB1, KMO, KNL1, KRT6C, KYNU, LAG3, LAIR1, LAMA2, LAMA5, LAMB3, LAMC3, LAPTM4B, LAT, LCAT, LCN12, LCN2, LDHA, LEAP2, LECT2, LEF1, LGALS1, LGALS12, LGALS2, LGALS3BP, LGI4, LGMN, LGR5, LIF, LILRA1, LILRA2, LILRA4, LILRA5, LILRA6, LILRB1, LILRB2, LIME1, LIN7B, LIPH, LMCD1, LNPK, LNX1, LOX, LOXL2, LOXL3, LOXL4, LPA, LPAR1, LPL, LRATD1, LRMDA, LRP10, LRP2, LRP3, LRRC3, LRRC75A, LRRIQ3, LRRN2, LRRN3, LSR, LTB, LTF, LTK, LURAP1L, LY6E, LY6G6F, LY9, MAB21L3, MAB21L4, MACROD1, MADCAM1, MAMLD1, MANF, MAP1A, MAP1B, MAP1LC3A, MAP3K8, MAPK4, MARCHF3, MARK1, MB, MBL2, MBNL3, MBOAT4, MCCD1, MCEMP1, MCHR1, MCM2, MCTP2, MDFI, MDGA1, MDK, ME1, MED12L, MELTF, MEOX2, MEP1A, METRNL, MFGE8, MFSD2A, MGAM, MGAT4C, MGMT, MLLT11, MME, MMP11, MMP16, MMP8, MMP9, MMRN1, MNDA, MNS1, MOB3B, MOGAT2, MOGAT3, MPIG6B, MPL, MPND, MPO, MPPED1, MRAP, MRC1, MRC2, MREG, MROH2B, MROH7, MS4A1, MS4A3, MSC, MSLN, MT1A, MT1B, MT1M, MT1X, MT2A, MTHFD2, MTMR7, MUC16, MUC5B, MUC6, MX1, MX2, MXI1, MXRA5, MXRA7, MYBL2, MYBPC1, MYBPC3, MYCN, MYH4, MYH7, MYH8, MYL2, MYL3, MYL4, MYL7, MYOF, MYOM1, MYT1, MZB1, N4BP3, NAALAD2, NAMPT, NAPRT, NARF, NAT2, NAT8, NATD1, NCAPH, NCF1, NCMAP, NCR3LG1, NDRG1, NDST3, NECAB2, NEIL2, NETO2, NEU4, NEURL3, NFATC2, NFE2L3, NFIA, NHS, NIBAN1, NINJ2, NKD1, NKD2, NLGN2, NLGN4Y, NLRC5, NNMT, NOS3, NOVA1, NOXA1, NPAS2, NPW, NQO1, NR1D1, NR1I2, NR4A1, NR4A2, NR4A3, NRCAM, NREP, NRGN, NRK, NRXN3, NSUN3, NT5E, NTRK2, NTS, NUCB2, NUDT4, NUDT4B, NUGGC, NUSAP1, NUTM2D, NYNRIN, OAS1, OAS2, OAS3, OASL, OCA2, ODAD2, OGN, OLAH, OLFM4, OLFML2B, OPN3, OR4K17, ORAI2, OSBPL6, OSBPL7, OSMR, OTC, OVGP1, P2RX1, P2RY1, P4HA1, PADI2, PAK3, PALMD, PANX2, PAPPA, PAPPA2, PAQR5, PARP10, PARP12, PARP14, PARP9, PAX5, PAX8, PBK, PCDH20, PCDH7, PCLO, PCSK1N, PCYT1B, PDCD1LG2, PDE1A, PDE4C, PDE4D, PDGFD, PDGFRA, PDK1, PDK4, PDPN, PDZK1IP1, PEAK3, PECR, PEDS1, PEG10, PELI2, PER2, PER3, PF4, PFKFB4, PFKP, PFN2, PGBD5, PGC, PGK1, PGLYRP2, PGM5, PHF21A, PHF8, PHKA1, PHYH, PI15, PIERCE1, PIGQ, PIGR, PIK3R1, PIM1, PIWIL4, PKD1L3, PKLR, PKM, PLA1A, PLA2G2A, PLAAT4, PLAUR, PLCXD3, PLD4, PLEK2, PLEKHG4, PLEKHG6, PLG, PLGLB2, PLIN2, PLK2, PLN, PLOD2, PLP2, PLPPR2, PLTP, PLXNA4, PMP22, PNMA1, PNMA8A, PNRC1, PON3, POU2AF1, PPARD, PPARGC1B, PPBP, PPEF2, PPFIA4, PPL, PPP1R16B, PPP1R1A, PPP1R3B, PPP1R3G, PPP2R1B, PPP2R2B, PPP4R4, PRAP1, PRF1, PROC, PRODH, PRODH2, PRR15L, PRRT1B, PRRT4, PRSS12, PRSS35, PRSS53, PRTN3, PSMB8, PSMB9, PTGIS, PTGS2, PTN, PTP4A3, PTPN14, PTPRT, PTX3, PXMP2, PYGO1, PYROXD2, QSOX1, R3HDM4, RAB27B, RAB3A, RAB3B, RAB3C, RAB44, RAB7B, RABAC1, RAMP2, RAMP3, RANBP3L, RARG, RARRES1, RARRES2, RASA4B, RASD1, RASGRF1, RASSF2, RBP5, RDH16, RDH5, REC8, REEP6, RELL2, RETN, RGL4, RGS16, RGS2, RGS4, RGS9, RHBG, RHOQ, RNASE1, RNASEH2A, RNF157, RNF182, RNF208, RNF24, RNF43, ROM1, ROR2, RORC, RPGR, RPL17-C18orf32, RPRD1B, RPS10-NUDT3, RPS4Y1, RPS6KA2, RPS6KL1, RSAD2, RTKN2, RTN1, RTN4RL1, RTP3, RTP4, RUMY3, RUMY4, RUNDC3A, RYR1, S100A12, S100A8, S100A9, S100B, S100P, SAA1, SAA2, SAA2-SAA4, SACK1A, SAMD14, SAMD9, SAMD9L, SAP30, SCAND3, SCG5, SCN4A, SCN5A, SCNN1D, SCRN2, SDC3, SDK2, SDS, SEC14L4, SEC14L5, SELE, SELENBP1, SELENOM, SELP, SERPINA11, SERPINA3, SERPINA4, SERPINA7, SERPINB1, SERPINB10, SERPIND1, SERPINE1, SERPINF1, SFRP5, SGMS2, SH2D4A, SH3PXD2B, SH3RF2, SH3RF3, SHBG, SHC1, SHISA7, SIGLEC1, SIGLEC10, SIGLEC11, SIGLEC12, SIGLEC14, SIGLEC15, SIGLEC16, SIGLEC5, SIGLEC8, SIGLEC9, SIPA1L2, SIRAL2, SIRPB2, SKAP1, SKIDA1, SLA, SLAMF6, SLAMF7, SLAMF8, SLC10A1, SLC11A1, SLC16A1, SLC16A10, SLC16A11, SLC16A12, SLC16A14, SLC16A3, SLC16A6, SLC16A7, SLC16A9, SLC17A4, SLC17A8, SLC1A1, SLC1A2, SLC1A3, SLC22A1, SLC22A10, SLC22A16, SLC22A17, SLC22A25, SLC22A7, SLC22A9, SLC25A48, SLC26A2, SLC28A3, SLC29A1, SLC2A14, SLC2A2, SLC2A3, SLC2A4RG, SLC34A2, SLC35F2, SLC36A4, SLC38A1, SLC38A2, SLC38A5, SLC38A8, SLC3A1, SLC43A2, SLC51B, SLC5A6, SLC5A9, SLC60A1, SLC6A1, SLC6A19, SLC6A6, SLC7A11, SLC7A2, SLC7A5, SLC7A6, SLC9A9, SLCO1B3-SLCO1B7, SLCO4A1, SLFN5, SMIM1, SMIM24, SMIM3, SMO, SMOX, SMPD3, SNAP25, SNCAIP, SNED1, SNX22, SOAT2, SOCS1, SOCS3, SORBS1, SORCS3, SOWAHA, SOX5, SOX6, SPAG4, SPATA21, SPATA31H1, SPIC, SPINK1, SPOCK2, SPP1, SPP2, SPSB1, SPSB4, SPTA1, SPTBN2, SPTBN5, SPTSSB, SPX, SRCIN1, SRD5A1, SRGAP2B, SRGAP3, SRGN, SRPX, SRPX2, SSC4D, ST18, ST6GALNAC3, ST8SIA3, STAT1, STC1, STC2, STEAP3, STEAP4, STK17A, STON1, STXBP4, SUGCT, SULT1A1, SULT1A2, SULT1E1, SV2A, SYCP2, SYN1, SYN3, SYNE2, SYNJ2BP-COX16, SYT1, SYT15B, TACC3, TACSTD2, TAFA4, TAMALIN, TAP1, TAP2, TAT, TBC1D15, TBC1D16, TBC1D24, TBL1Y, TBX15, TCAF2, TCEANC, TCIM, TCL1A, TCP11L2, TDRD6, TEAD4, TEDC2, TENM2, TENM3, TENM4, TES, TFCP2L1, TFDP1, TGFB1, TGFB3, TGM1, THBS1, THRSP, TIMD4, TIMP1, TIPE3, TKFC, TLN2, TLR2, TLR3, TLR7, TLR8, TMA7B, TMC4, TMC5, TMCC2, TMED7-TICAM2, TMEM132A, TMEM132E, TMEM158, TMEM163, TMEM178A, TMEM200A, TMEM217, TMEM229B, TMEM255B, TMEM26, TMEM40, TMEM82, TMIGD3, TMPRSS6, TNC, TNFAIP3, TNFAIP8, TNFRSF10D, TNFRSF19, TNFRSF25, TNFRSF9, TNFSF10, TNFSF13, TNFSF14, TNNI2, TNNI3, TNNT2, TNNT3, TOX, TPSB2, TPST1, TRAF3IP2, TREML1, TRIM10, TRIM14, TRIM29, TRIM45, TRIM58, TRIM69, TRIM9, TRIP6, TRMT9B, TRNP1, TRPC5, TRPC6, TRPV2, TRPV4, TRPV6, TSC22D3, TSHZ3, TSPAN15, TSPAN2, TSPAN32, TSPAN8, TTC36, TTC39A, TTN, TTR, TUBA4A, TUBB4A, UBA7, UBXN10, UGT1A1, UGT1A4, UGT1A6, UGT1A9, UGT2B10, UGT2B15, UGT2B7, UGT3A1, UHRF1, UNC119B, UNC13B, UNC5CL, UPB1, UPK3A, UPK3B, UPP2, USP18, USP27X, USP9Y, UTY, VASH1, VAT1L, VCAM1, VDR, VIPR1, VLDLR, VNN1, VSIG4, VSNL1, VWF, WDR17, WDR54, WDR72, WFDC2, WFIKKN1, WNK2, WNT11, WNT5B, WT1, XAF1, XDH, XPNPEP2, YBX2, YPEL3, ZAP70, ZC3H3, ZDHHC19, ZG16, ZNF208, ZNF286A, ZNF385B, ZNF385D, ZNF469, ZNF497, ZNF540, ZNF608, ZNF624, ZNF648, ZNF730, ZNF778, ZP3
